Gene lists read by software from the paper's tables and supplementary files (Rummagene). Names were converted to human gene symbols, whatever the organism studied; row order is not kept.

Genes (10): CD8A, CD4, CXCR4, NCAM1, CD28, B3GAT1, CCR7, SELL, CD27, FAS
Column: pone.0159477.s005.docx-0-Antibody
Caption: **S5 Fig**  Antibodies used for immunophenotyping of CD123-specific CAR T cells.(DOCX)  Click here for additional data file

Paper: PMC4993583
